Paper: PMC13711155
Source: Rummagene, which extracts columns of genes from supplementary tables. Genes are given as human symbols even where the study used another organism, and not in the table's order.

Column: v1.xml-Table_II-Gene
Genes (6): ALDOA, ENO1, GAPDH, GPI, SLC2A1, TUBB
